Gene lists read by software from the paper's tables and supplementary files (Rummagene). Names were converted to human gene symbols, whatever the organism studied; row order is not kept.

Genes (232): AANAT, ADAM22, AIMP1, AKAP13, ALG10, ALG10B, ALS2, ANKRD7, ANKS1A, ARHGEF2, ASB13, ATP5F1A, ATP5F1B, ATP6V0C, ATPAF1, ATPAF2, BAHCC1, BAIAP2L1, CABIN1, CACNB2, CCAR1, CCNY, CCS, CDK11B, CDK14, CDK16, CDK17, CEP152, CEP170, CEP250, CHST1, CIDEB, CKAP2, CLIC4, CLK2, CLK3, CLP1, CLSTN1, CNPY2, CPSF3, CPSF4, CROCC, CRTC1, CRTC2, CRTC3, CSN2, CSN3, CTNNAL1, CTPS1, DCAF7, DDX56, DENND4A, DENR, DFFA, DFFB, DHX15, DIO2, DYRK1A, EDC3, EML3, ENTREP1, EPB41L3, FARP2, FBXL6, FEZ2, FGD6, FIP1L1, FRMD6, FRYL, GAPVD1, GCK, GCKR, GP1BB, GP9, GREM1, GTPBP4, HECTD1, HNRNPAB, HSPA1B, HSPB6, INPP5A, INPP5E, INSC, KCNE2, KCNH1, KCNH2, KCNH5, KCNK15, KCNK3, KCNK9, KIF1C, KIF23, KIF2A, KIF5A, KIF5B, KIF5C, KLC1, KLC2, KLC3, KLC4, KRT9, LARP1, LENG1, LGI1, LIMA1, LMO7, LRCH3, LSP1, LSR, MAPKAP1, MAPKAPK2, MARK2, MARK3, MARK4, MCTS1, MDM4, MFAP1, MICALL1, MIEF1, MLXIP, MPRIP, MSI1, MTAP, MYCBP2, MYL12B, MYLIP, N4BP3, NAV1, NDUFS6, NEK1, NFAT5, NFATC4, NOL11, OSBPL3, OTUD7B, PAK4, PAPOLA, PARD3, PARD3B, PARD6A, PARD6B, PARD6G, PDCL2, PDE3B, PFKFB2, PGAM5, PHLDB2, PI4KB, PIK3C3, PIK3R4, PLEKHA5, PMPCA, PMPCB, PNMA1, PNMA6A, PNPLA2, PPP3CB, PPP6R3, PRKCI, PRPF38B, RAI14, RALGPS2, RASAL2, RASSF8, RBM12, REM1, RFFL, RIN1, RIOK1, RMDN3, RRBP1, RRM1, RRM2, RRM2B, SAAL1, SAMD4A, SAMD4B, SEPTIN8, SFN, SH3BP4, SH3BP5L, SHROOM2, SIK1, SIK2, SIK3, SLC12A9, SLC25A3, SLC8A1, SLC8A2, SLC8A3, SLK, SMNDC1, SNRNP200, SOD1, SON, SPRY4, SRGAP2, SRRM1, SRRM2, SRSF10, STK38, STK38L, TBC1D1, TBC1D4, TBC1D7, TESK1, TH, TIAM2, TLX2, TMEM102, TPH1, TRA2A, TRIM21, TSC1, TSC2, UBAC2, UBC, UCP2, UCP3, USP20, USP33, USP37, YWHAB, YWHAE, YWHAG, YWHAH, YWHAQ, YWHAZ, ZBTB14, ZBTB21, ZFP36, ZNF350
Column: pone.0078919.s003.xlsx-modules_union_2_datasets-Unnamed_16

Genes (770): AAMP, AARS1, ABCA2, ABCB8, ABCD4, ABCF1, ABCF3, ACADM, ACAP3, ACD, ACIN1, ACO2, ACP5, ACP6, ACTR3B, ADAM11, ADAP2, ADH5, ADPGK, ADPRS, AGPS, AGR2, AGTPBP1, AIFM1, AIMP1, AIMP2, AKR1C3, AKTIP, ALDH2, ANKRD13B, ANTKMT, ANXA3, ANXA9, APLP1, APOBEC3F, APOBEC3G, APOC2, APOM, ARAP1, ARHGEF10L, ARHGEF15, ARIH2, ARL15, ARL2, ARL2BP, ARL3, ARL4D, ARL8B, ARMCX2, ARPC3, ARSL, ASAH1, ASB13, ASCC2, ASNS, ASS1, ATP1A2, ATP5F1A, ATP5F1B, ATP5F1C, ATP5IF1, ATP5MF, ATP5PD, ATP6V1F, ATPAF1, ATPAF2, ATRX, B4GALT3, BAG6, BAMBI, BARD1, BBOX1, BCCIP, BCS1L, BET1, BFSP1, BFSP2, BHLHE40, BHLHE41, BLOC1S1, BLOC1S2, BLOC1S3, BLOC1S4, BLOC1S5, BMI1, BORCS5, BPGM, BRD1, BRD3, BRD7, BRIX1, BSN, BTBD10, BTBD2, CA12, CACNA1H, CACNB4, CADPS, CAMSAP3, CAPNS1, CAPZB, CARHSP1, CARS1, CASP5, CAST, CBR3, CBX8, CBY1, CCDC106, CCDC137, CCDC86, CCDC90B, CCL18, CCNDBP1, CCNO, CCR6, CCSER2, CCT2, CCT6A, CCT7, CD101, CD58, CD99, CDA, CDC73, CDK5RAP2, CDK5RAP3, CDKN2B, CDKN2C, CELF1, CELF3, CELSR2, CEP126, CETN3, CETP, CFAP263, CHD3, CHMP7, CHRM1, CHRM4, CHRM5, CIB1, CIDEA, CKMT2, CKS2, CLCA1, CLDN12, CNPY4, COL9A2, COPS6, COPS7B, COQ6, COX17, COX4I1, COX5A, COX6C, COXFA4L2, CRABP1, CRADD, CRCT1, CRELD1, CRIP1, CRIPTO, CRMP1, CSRP2, CSTF1, CSTF2, CSTF3, CYB561D2, DAP, DARS1, DBN1, DDIT4, DDN, DDX11, DDX24, DDX27, DDX49, DEAF1, DEFB1, DEFB103A, DHX34, DIS3L2, DKC1, DLG5, DLST, DMWD, DNAAF5, DNAJA1, DNAJB11, DNALI1, DPP3, DPYS, DPYSL2, DPYSL3, DPYSL4, DPYSL5, DRC9, DUS2, DUSP12, DUSP23, EBAG9, ECH1, EDEM2, EEF1A1, EEF1A2, EEF1B2, EEF1D, EEF1G, EGFL6, EIF2B3, EIF2S2, EIF3F, EIF4H, EIF6, ELL3, ELP1, EMG1, EML4, ENO2, ENOX1, ENOX2, ENSA, ENTR1, EPHX2, EPM2A, EPM2AIP1, EPRS1, ERC2, ERH, ETHE1, EVA1A, F8A1, FAM107B, FAM131A, FAM135B, FASTKD4, FAU, FBP2, FEZ1, FICD, FKBPL, FLACC1, FLII, FLYWCH1, FRMD5, FSD1, FTH1, FTL, FTSJ3, FUBP1, FUNDC2, FXR1, FXYD6, FZD3, G6PD, GADD45G, GANAB, GAPDH, GATD1, GBP2, GCSH, GDF9, GDPD2, GGT1, GIPC2, GIPC3, GIT1, GLP1R, GLRA2, GLRX2, GLYAT, GMFG, GMPS, GNE, GNL3, GNPAT, GPD1, GPRASP1, GPRASP2, GSDME, GSR, GSTM4, GSTO1, GSTP1, GTF3C1, GTF3C4, H1-2, H2BC15, H3C10, H3C8, HABP4, HAP1, HARS1, HAUS2, HDAC11, HDHD2, HEXD, HLA-DQA1, HLTF, HMGCL, HMGXB4, HMOX2, HNRNPH3, HNRNPUL1, HRH2, HSPB3, HSPBAP1, HSPE1, HTR7, HTT, HYLS1, IARS1, IDH1, IDH3A, IDH3B, IDH3G, IDO1, IDUA, IFI6, IFIT5, IGDCC3, IGSF21, IGSF9, IK, IL17B, IL17RB, IL25, IL33, ILF2, IMMT, IMPDH2, ING5, INO80C, INSM1, INTS1, INTS4, ITIH2, ITPRID2, ITSN2, IVNS1ABP, KARS1, KAT5, KAT7, KATNAL1, KBTBD4, KCNMA1, KCNMB1, KDM1A, KDM4B, KIAA0232, KIAA0513, KIAA1191, KIAA1549, KIF15, KIF22, KIFC2, KLF6, KLHDC2, KLHL20, KLHL26, KLK10, L3MBTL2, LAMA4, LAMTOR5, LAPTM4A, LARS1, LDHB, LGALS4, LGALS7, LIPT1, LPL, LRRCC1, LRRFIP1, LRRFIP2, LSM14B, LTA4H, LUC7L, LUC7L2, LY6H, LYAR, LYPLA2, LZTS1, MAD2L1BP, MAGEB4, MAGED2, MAGED4B, MAGEH1, MAN2A2, MAP1LC3A, MAP7D1, MBD5, MBD6, MCRIP2, MCUB, MDH1, MED10, MED31, MGST2, MINDY3, MKKS, MKS1, MLLT3, MOB4, MORN2, MPC2, MPHOSPH6, MPP1, MPP3, MRPL28, MRPL38, MRPL42, MRPL44, MRPL9, MRPS12, MRPS22, MRPS31, MRPS6, MRPS9, MS4A7, MTG1, MTMR2, MTSS1, MYPOP, NACA, NAP1L5, NASP, NAT9, NAV2, NBL1, NBR1, NCAPD3, NDUFA6, NDUFA7, NDUFB3, NDUFB8, NDUFB9, NDUFV2, NDUFV3, NEFL, NELFA, NELFCD, NFU1, NGEF, NIPBL, NIPSNAP3A, NME2, NOL12, NOP53, NPM3, NPTX1, NPTX2, NPTXR, NUDT3, NUP85, NYNRIN, OAT, OCM2, ODF2L, OFD1, OGFOD2, OLFML3, ORAI2, ORMDL3, OSBP2, OTC, PABPC4, PAEP, PAFAH1B3, PAPSS1, PCDHA4, PCLO, PDCD5, PDCD7, PDZK1IP1, PEX2, PFDN1, PFN2, PGAM5, PGK1, PHACTR3, PHF10, PHGDH, PHIP, PHYHIP, PIAS4, PIM2, PIPOX, PJA1, PLA2G15, PLEKHA4, PLEKHM1, PLK2, PLPP2, PMF1, PNO1, PNP, POLA2, POLDIP2, POLE2, POLR3C, POLR3F, POLRMT, POT1, PPA1, PPBP, PPFIA1, PPFIA2, PPFIA3, PPFIA4, PPFIBP1, PPFIBP2, PPHLN1, PPIA, PPM1E, PPOX, PPP1R16A, PPP1R8, PPP2R2D, PQBP1, PRDX5, PRF1, PRG2, PRIM1, PRKCSH, PRMT1, PRMT8, PRP4K, PRPF38A, PRSS23, PSD, PSG1, PSMB10, PSMD11, PSME1, PSME2, PSMG2, PTCD3, PTH, PTMS, PTN, PTPN23, PTPN4, PTPRCAP, PTPRD, PTPRK, PTPRS, PUF60, QTGAL, QTRT1, RAB31, RAB35, RAB40C, RAD18, RARS1, RBM17, RBM23, RBM5, RBP4, RCN2, RECQL4, REG1B, RER1, RETREG2, RFC5, RFLNB, RGL2, RGMA, RGS1, RHOH, RIF1, RILPL2, RNF10, ROGDI, RP2, RPA2, RPE65, RPL15, RPL29, RPL35A, RPL37A, RPL6, RPL8, RPLP1, RPLP2, RPS10, RPS25, RPS28, RPS3A, RSRC1, RTL8A, RUFY3, S100A8, S100A9, SAP18, SAP30BP, SAP30L, SARAF, SARS2, SAT1, SAT2, SBF1, SCFD1, SCN2A, SCN4B, SDHAF2, SEC11A, SEC22B, SEL1L3, SELENBP1, SEPHS1, SEPTIN3, SERPINB9, SETDB1, SF3B3, SGCE, SGSM2, SH3GL3, SH3YL1, SHMT1, SIRT6, SIX6, SLC1A6, SLC25A36, SLC25A38, SLC25A6, SLC27A6, SLC35E1, SLC35G2, SLC38A3, SMPD1, SNAPIN, SNRNP40, SNRPN, SNU13, SNX24, SOBP, SOD2, SOX30, SP110, SPDL1, SPIN1, SRPRB, SRRT, SSR1, ST3GAL2, ST3GAL3, STARD9, STAU2, STC2, STK40, STMN4, STOML2, STRN4, STX5, STYX, SULT1E1, SULT2B1, SUMO4, SUPT5H, SUPT7L, SYMPK, SYNDIG1, TAC1, TAC3, TAC4, TACO1, TACR1, TACR2, TACR3, TADA3, TAF1D, TBC1D25, TBL3, TBPL1, TCF25, TELO2, TERF1, TFAM, TFB1M, TFB2M, TFG, THAP4, THNSL2, TINAG, TINAGL1, TINF2, TK1, TLE1, TMEM62, TMEM67, TMEM9B, TMPRSS3, TNFRSF10C, TNFSF10, TOE1, TOMM20, TOMM22, TOMM40, TOMM7, TP53I3, TPI1, TPPP, TPT1, TRAPPC4, TRDMT1, TRIB3, TRIM16, TRIOBP, TRIT1, TSC22D1, TSKS, TSPAN6, TSPY1, TSPYL1, TSSK2, TTR, TUBA1C, TUBB3, TUBB4B, TXNDC9, TXNL1, TXNRD1, UBE2B, UBE2V1, UBE2V2, UBL7, UBR1, UBR2, UCP1, ULK2, UMPS, UNC119, UNG, UPP1, UPP2, URM1, USP11, UTP14A, UTP3, UTY, VARS1, VDAC3, VIM, WDR18, WDR33, WDR89, WFDC2, WFS1, WIPI2, WWC1, YJU2B, ZBTB16, ZBTB45, ZBTB5, ZFP64, ZFPL1, ZHX1, ZHX2, ZHX3, ZNF174, ZNF20, ZNF24, ZNF287, ZNF334, ZNF33B, ZNF598, ZNF691, ZPR1, ZZEF1
Column: pone.0078919.s003.xlsx-modules_union_2_datasets-Unnamed_17

Genes (803): AAMP, AARS1, ABCA2, ABCB8, ABCD4, ABCF1, ABCF3, ACADM, ACAP3, ACD, ACIN1, ACO2, ACP5, ACTR3B, ADAM11, ADAP2, ADH5, ADPGK, ADPRS, AGPS, AGR2, AGTPBP1, AIFM1, AIMP1, AIMP2, AKR1C3, ALDH2, ANKHD1, ANKRD13B, ANTKMT, ANXA3, ANXA9, APBB1IP, APLF, APLP1, APOA1, APOA2, APOBEC3F, APOBEC3G, APOC1, APOC2, APOD, APOF, APOL1, APOM, ARAP1, ARHGEF15, ARIH2, ARL15, ARL2, ARL2BP, ARL3, ARL4D, ARL8B, ARMCX2, ARPC3, ARSL, ASAH1, ASB13, ASCC2, ASNS, ATP1A2, ATP5F1A, ATP5F1B, ATP5F1C, ATP5MF, ATP5PD, ATP6V1F, ATPAF1, ATPAF2, ATRX, B3GNT4, B4GALT3, BAG6, BAMBI, BARD1, BBOX1, BCCIP, BCS1L, BFSP1, BFSP2, BHLHE40, BHLHE41, BLOC1S1, BLOC1S2, BLOC1S3, BLOC1S4, BLOC1S5, BMI1, BMP15, BORCS5, BPGM, BRD1, BRD3, BRD7, BRIX1, BSN, BTBD1, BTBD10, BTBD2, CA12, CACNB4, CADPS, CAMSAP3, CAPZB, CARHSP1, CARS1, CASP5, CAST, CBR3, CBX8, CBY1, CCDC106, CCDC137, CCDC86, CCDC90B, CCL18, CCNDBP1, CCNO, CCSER2, CCT2, CCT5, CCT6A, CCT7, CD101, CD58, CD99, CDA, CDC73, CDH10, CDK5RAP2, CDK5RAP3, CDKN2B, CDKN2C, CELF1, CELSR2, CEP126, CETN3, CETP, CFAP263, CHD3, CHMP7, CHRM4, CHRM5, CHRNB1, CIDEA, CKAP4, CKMT2, CKS2, CLDN12, CNOT12, CNPY4, COL9A2, COPS6, COQ6, COX17, COX6C, COXFA4L2, CPE, CRABP1, CRADD, CRCT1, CRELD1, CRIP1, CRIPTO, CRMP1, CSRP2, CSTF1, CSTF2, CSTF3, CYB561D2, DAP, DARS1, DBN1, DDIT4, DDN, DDX11, DDX18, DDX24, DDX27, DDX49, DEAF1, DEFB1, DEXI, DHX34, DIS3L2, DKC1, DLG5, DLST, DMWD, DNAAF5, DNAJA1, DNAJB11, DNALI1, DPP3, DRC9, DUS2, DUSP12, DUSP23, EBAG9, ECH1, EDEM2, EEF1A1, EEF1A2, EEF1B2, EEF1D, EEF1G, EFTUD2, EGFL6, EIF2B3, EIF2S2, EIF3F, EIF4H, EIF6, ELL3, ELOF1, ELP1, EMG1, EML4, ENO2, ENOX1, ENSA, ENTR1, EPHX2, EPM2A, EPM2AIP1, EPRS1, ERC2, ERH, ERVW-1, ETHE1, EVA1A, F8A1, FAM107B, FAM131A, FAM135B, FASTKD4, FAU, FBL, FBP2, FEZ1, FICD, FKBPL, FLACC1, FLII, FLYWCH1, FRMD5, FSD1, FTH1, FTSJ3, FUBP1, FUNDC2, FXR1, FXYD6, G6PD, GADD45G, GAPDH, GATD1, GBP2, GCSH, GDF9, GDPD2, GIPC2, GIT1, GLRA2, GLYAT, GMFG, GMPS, GNE, GNL3, GNPAT, GOLM1, GPD1, GPRASP1, GSDME, GSR, GSTM4, GSTO1, GSTP1, GTF3C1, GYPC, H2BC15, H3C10, H3C8, HABP4, HAMP, HAP1, HARS1, HAUS2, HDAC11, HDHD2, HEXD, HIGD1B, HK1, HLA-DQA1, HLTF, HMGCL, HMGXB4, HMOX2, HNRNPH3, HNRNPUL1, HPR, HSPB3, HSPBAP1, HSPE1, HTT, HYLS1, IARS1, IDH1, IDH3A, IDH3B, IDH3G, IDO1, IDUA, IFIT5, IGSF21, IGSF9, IK, IL17B, IL17RB, IL25, IL33, ILF2, IMMT, IMPDH2, ING5, INO80C, INSM1, INTS1, INTS4, IRX5, ITPRID2, ITSN2, IVNS1ABP, KARS1, KAT5, KAT7, KATNAL1, KBTBD4, KDM1A, KDM4B, KIAA0232, KIAA0513, KIAA1191, KIAA1549, KIF15, KIF22, KIFC2, KLF6, KLHDC2, KLHL20, KLK10, L3MBTL2, LAMA4, LAMTOR5, LAPTM4A, LARS1, LDHB, LGALS4, LGALS7, LIG4, LIPT1, LMO7, LNPEP, LPL, LRP12, LRRC1, LRRFIP1, LRRFIP2, LSM12, LSM14B, LTA4H, LUC7L, LUC7L2, LY6H, LYAR, LYPLA2, LZTS1, MAD2L1BP, MAGEB4, MAGED2, MAGED4B, MAGEH1, MAN2A2, MAP1LC3A, MAP7D1, MBD5, MBD6, MCOLN1, MCRIP2, MCUB, MDH1, MED10, MED31, MGST2, MINDY3, MKKS, MKS1, MLLT3, MOB4, MORN2, MPC2, MPP1, MPP3, MRPL38, MRPL42, MRPL44, MRPL9, MRPS12, MRPS22, MRPS31, MRPS6, MRPS9, MS4A7, MTG1, MTMR2, MTSS1, MYO9A, MYPOP, NACA, NAP1L5, NASP, NAT9, NAV2, NAXE, NBL1, NCAPD3, NDUFA6, NDUFA7, NDUFB3, NDUFB8, NDUFB9, NDUFV2, NDUFV3, NEFL, NELFA, NELFCD, NFU1, NGEF, NHEJ1, NIPBL, NIPSNAP1, NIPSNAP3A, NME2, NMRK2, NOL12, NOP53, NPM3, NPTX1, NPTX2, NPTXR, NSMF, NUDT3, NUP85, NYNRIN, OCM2, ODF2L, OFD1, OGFOD2, OLFML3, OPTN, ORAI2, ORMDL3, OSBP2, OTC, OTUD5, PAAF1, PABPC4, PAEP, PAFAH1B3, PAPSS1, PCDHA4, PCLO, PCMT1, PDCD5, PDCD7, PDZK1IP1, PEX2, PFDN1, PFN1, PFN2, PGAM5, PGK1, PHACTR3, PHF10, PHF23, PHGDH, PHIP, PHYHIP, PIAS4, PIM2, PIN4, PIPOX, PJA1, PLA2G15, PLEKHA4, PLEKHM1, PLK2, PLPP2, PLTP, PMF1, PNO1, PNP, PNPLA2, POLA2, POLDIP2, POLE2, POLR3F, POLRMT, POT1, PPA1, PPBP, PPFIA1, PPFIA2, PPFIA3, PPFIA4, PPFIBP1, PPFIBP2, PPHLN1, PPIA, PPM1E, PPOX, PPP1R16A, PPP1R8, PPP2R2D, PPP4R3B, PQBP1, PRDX5, PRG2, PRIM1, PRKCSH, PRMT1, PRMT8, PRPF38A, PRSS23, PSD, PSG1, PSMB10, PSMC1, PSMC2, PSMD11, PSMD2, PSMD5, PSME1, PSME2, PSMG2, PTCD3, PTH, PTH2, PTH2R, PTMS, PTN, PTPN23, PTPN4, PTPRCAP, PTPRD, PTPRK, PTPRS, PUF60, QTGAL, QTRT1, RAB31, RAB35, RAB40C, RAD18, RARS1, RBM17, RBM23, RBM4B, RBM5, RBP4, RCN2, RECQL4, REG1B, RER1, RETREG2, RFC5, RFLNB, RGL2, RGMA, RGS1, RHOH, RIF1, RILPL2, RNF10, ROGDI, RP2, RPA2, RPE65, RPL10, RPL13A, RPL15, RPL35A, RPL37A, RPL8, RPLP1, RPS10, RPS25, RPS28, RPS3A, RSRC1, RTL8A, RUFY3, S100A8, S100A9, SAP18, SAP30BP, SAP30L, SARAF, SARS2, SAT1, SBF1, SCFD1, SCMH1, SDHAF2, SEC11A, SEC22B, SEL1L3, SELENBP1, SEPHS1, SEPTIN3, SERPINB9, SERTAD3, SETDB1, SF3B2, SF3B3, SF3B4, SGCE, SGSM2, SH3GL3, SH3YL1, SHMT1, SIRT6, SIX6, SLC1A4, SLC1A5, SLC1A6, SLC25A36, SLC25A38, SLC25A6, SLC27A6, SLC35E1, SLC35G2, SLC38A3, SLC40A1, SMPD1, SNAPIN, SNCAIP, SNRNP40, SNRPN, SNU13, SNX24, SOD2, SOX30, SP110, SPDL1, SPIN1, SPMAP2, SRPRB, SRRT, SSR1, ST3GAL2, ST3GAL3, STARD9, STAU2, STC2, STEAP3, STK40, STMN4, STOML2, STRN4, STX5, STYX, SULT1E1, SULT2B1, SUMO4, SUPT5H, SUPT7L, SYMPK, SYNDIG1, TAC1, TAC3, TAC4, TACO1, TACR1, TACR2, TACR3, TADA3, TAF1D, TBC1D17, TBC1D25, TBCD, TBCE, TBL3, TBPL1, TCERG1, TCP1, TELO2, TERF1, TFAM, TFB1M, TFB2M, TFG, THAP4, THAP8, THNSL2, TINAG, TINAGL1, TINF2, TK1, TLE1, TMEM62, TMEM67, TMEM9B, TMPRSS3, TNFRSF10C, TNFSF10, TNKS, TNKS2, TOE1, TOMM20, TOMM22, TOMM40, TOMM7, TP53I3, TPI1, TPM4, TPPP, TPT1, TRAPPC4, TRDMT1, TRIB3, TRIM16, TRIM5, TRIM6, TRIOBP, TRIT1, TSC22D1, TSKS, TSPAN6, TSPY1, TSPYL1, TSSK2, TTR, TUBA1C, TUBB3, TUBB4B, TXNDC9, TXNL1, UBAC2, UBE2B, UBE2V1, UBE2V2, UBE3C, UBR1, UBR2, UCP1, ULK2, UMPS, UNC119, UNG, UPP1, UPP2, UQCRQ, URM1, USP11, UTP14A, UTP3, UTY, VARS1, VDAC2, VDAC3, VIM, WDR18, WDR33, WDR62, WDR89, WFDC2, WFS1, WIPI2, WWC1, XRCC4, YJU2B, ZBTB16, ZBTB45, ZBTB5, ZFAND3, ZFP64, ZFPL1, ZHX1, ZHX2, ZHX3, ZNF174, ZNF20, ZNF24, ZNF287, ZNF334, ZNF33B, ZNF598, ZNF691, ZPR1, ZSCAN16, ZZEF1
Column: pone.0078919.s003.xlsx-modules_union_2_datasets-Unnamed_18

Genes (38): ARL6, ARL6IP1, ARL6IP4, ARL6IP6, ATL2, CNKSR3, DLL1, DLL4, DTX1, DTX3, FBXW7, FDFT1, INPP5K, JAG1, JAG2, LFNG, MAML1, MAML2, MAML3, MFNG, NOTCH1, NOTCH2, NOTCH3, NOTCH4, POFUT1, RBP3, RFLNA, SEC61A1, SEC61B, SEC62, SEC63, SERP1, SHPRH, SPC25, SUMF2, TMEM43, WDR12, WDR97
Column: pone.0078919.s003.xlsx-modules_union_2_datasets-Unnamed_21

Genes (60): APH1A, APH1B, ARL6, ARL6IP1, ARL6IP4, ARL6IP6, ATL2, CD177, CIB1, CNKSR3, DLL1, DLL4, DOCK3, DTX1, DTX3, FBXW7, FDFT1, ICAM5, IFI6, INPP5K, JAG1, JAG2, KCNIP3, KCNIP4, LFNG, MAML1, MAML2, MAML3, METTL2B, MFNG, MTCH1, NBR1, NCSTN, NOTCH1, NOTCH2, NOTCH3, NOTCH4, PDZD2, PGAM1, PKP4, PLK2, POFUT1, PSEN1, PSEN2, PSENEN, RBP3, RFLNA, SEC61A1, SEC61B, SEC62, SEC63, SERP1, SHPRH, SPC25, SUMF2, TMED10, TMEM43, WDR12, WDR97, YME1L1
Column: pone.0078919.s003.xlsx-modules_union_2_datasets-Unnamed_23

Genes (888): A2M, AANAT, ABRAXAS1, ACAN, ACE2, ACHE, ACKR1, ACR, ADAM17, ADAM19, ADAM2, ADAM23, ADAM28, ADAM9, ADAMTS1, ADAMTS13, ADAMTS4, ADAMTS5, ADI1, AFP, AGR3, AGRP, AGT, AHSG, AK1, AKR7A2, AKR7A3, ALB, ALDOA, ALPG, ALPP, AMBP, AMOT, AMY1A, ANGPTL3, ANOS1, ANTXR2, ANXA5, ANXA6, APBA2, APBA3, APBB1, APBB3, APCS, API5, APLP2, APOA1, APOA2, APOA4, APOB, APOC1, APOD, APOE, APOF, APOH, APOL1, APP, ARL6, ARL6IP1, ARL6IP4, ARL6IP5, ARL6IP6, ARSA, ART1, ASGR1, ASGR2, ASIP, ATL2, ATP6AP2, ATRNL1, AUP1, AZGP1, BACE1, BACE2, BCAM, BCAN, BCHE, BDNF, BGLAP, BGN, BMP1, BMP3, BPI, BRI3, C1QA, C1QB, C1QC, C1R, C1RL, C1S, C2, C3, C3AR1, C4A, C4B, C4BPA, C4BPB, C5, C5AR2, C6, C7, C8A, C8B, C8G, C9, CALB1, CALR, CALU, CAMP, CANX, CCK, CCKAR, CCKBR, CCL1, CCL11, CCL13, CCL14, CCL15, CCL16, CCL17, CCL19, CCL2, CCL21, CCL22, CCL23, CCL24, CCL25, CCL26, CCL27, CCL28, CCL3, CCL3L1, CCL3L3, CCL4, CCL5, CCL7, CCL8, CCN1, CCN2, CCN4, CCN5, CCR1, CCR10, CCR2, CCR3, CCR4, CCR5, CCR7, CCR8, CCR9, CD14, CD151, CD1D, CD209, CD36, CD4, CD44, CD46, CD47, CD55, CD63, CD7, CD74, CD81, CD82, CD9, CD93, CDCP1, CEL, CELA1, CELSR1, CEP57, CERS2, CFB, CFH, CFHR1, CFHR3, CFHR4, CFHR5, CFI, CFP, CHAD, CHGA, CHRD, CKAP4, CLDN11, CLEC3B, CLEC4M, CLGN, CLSTN3, CLU, CMKLR1, CMKLR2, CMPK1, CNKSR3, CNMD, CNTN1, CNTN2, COL10A1, COL13A1, COL14A1, COL18A1, COL1A1, COL1A2, COL25A1, COL2A1, COL3A1, COL4A1, COL4A2, COL4A3, COL4A4, COL4A5, COL4A6, COL5A1, COL5A2, COL5A3, COL6A1, COL6A3, COL7A1, COL9A1, COL9A3, COLQ, COMP, CORO1A, CP, CPAMD8, CPB2, CPE, CPN1, CPN2, CR1, CR2, CRP, CSF3, CST3, CST5, CST7, CSTA, CSTB, CTAG1B, CTRB1, CTRC, CTRL, CTSB, CTSC, CTSD, CTSE, CTSF, CTSG, CTSH, CTSK, CTSL, CTSS, CUBN, CXCL10, CXCL11, CXCL12, CXCL13, CXCL8, CXCL9, CXCR3, CXCR5, DAB1, DAB2IP, DAG1, DCN, DDR2, DEFA1, DEFA3, DEFA5, DERL2, DERL3, DHDDS, DHFR, DLL1, DLL4, DMBT1, DMP1, DNAJC1, DOK7, DPP4, DPP6, DPT, DPYS, DPYSL2, DPYSL3, DPYSL4, DPYSL5, DTX1, DTX3, ECM1, EDEM1, EDIL3, ELANE, ELN, EMCN, ENGASE, ENO1, ENPEP, ENTPD1, ERI3, ERO1A, ERO1B, ERP27, ERP29, ERP44, ESM1, F10, F11, F12, F13A1, F13B, F2, F2R, F2RL1, F2RL2, F2RL3, F3, F5, F7, F8, F9, FABP5, FANCB, FAP, FBLN1, FBLN2, FBN1, FBN2, FBXL2, FBXO2, FCER2, FCN1, FCN2, FDFT1, FGA, FGB, FGF10, FGF2, FGFBP1, FGFRL1, FGG, FHL2, FLG, FN1, FPR2, FURIN, FUT4, GAL3ST1, GALNT10, GALNT12, GALNT14, GALNT4, GALNT6, GAST, GBA1, GC, GCG, GCK, GCKR, GGCX, GGTLC1, GHRH, GHRHR, GHRL, GLG1, GLP1R, GLP2R, GM2A, GP1BA, GP5, GP9, GPC4, GPD2, GPI, GPLD1, GRP, GRPR, GTPBP1, GULP1, GYPC, H2BC11, HABP2, HADHB, HAGH, HAPLN1, HBEGF, HEXA, HEXB, HFE, HGF, HGFAC, HK3, HLA-DMA, HLA-DMB, HLA-DOA, HLA-DOB, HLA-DPA1, HLA-DPB1, HLA-DQA2, HLA-DQB1, HLA-DRA, HLA-DRB1, HLA-DRB3, HLA-DRB4, HLA-DRB5, HMBS, HP, HPGDS, HPN, HPR, HPS5, HRG, HSD17B10, HSP90B1, HSPA5, HSPG2, HTN3, HTR3A, IAPP, ICAM1, ICAM2, ICAM3, ICAM4, ICAM5, IDE, IFITM1, IFNG, IFNGR2, IGF1, IGF2, IGFALS, IGFBP1, IGFBP2, IGFBP3, IGFBP4, IGFBP5, IGFBP6, IGFBP7, IGLL1, IGSF8, IL32, IMPA1, INO80B, INPP5K, INS, ITGA1, ITGA10, ITGA11, ITGA2, ITGA2B, ITGA3, ITGA4, ITGA5, ITGA6, ITGA7, ITGA8, ITGA9, ITGAD, ITGAL, ITGAM, ITGAV, ITGAX, ITGB1, ITGB1BP1, ITGB2, ITGB3, ITGB5, ITGB6, ITGB7, ITGB8, ITIH3, ITIH4, ITLN1, ITM2B, ITM2C, JAG1, JAG2, JAM2, JAM3, JCHAIN, KCTD15, KISS1, KISS1R, KLK1, KLK13, KLK2, KLK3, KLK4, KLK5, KLK6, KLKB1, KNG1, KPNA4, KRIT1, L1CAM, LACRT, LAMA1, LAMA2, LAMA3, LAMA5, LAMB1, LAMB3, LAMC1, LAMC2, LBP, LCAT, LCN1, LCN2, LCT, LDLR, LEP, LFNG, LGALS1, LGALS3, LGALS3BP, LGALS8, LGTN, LIM2, LIPC, LMAN1, LMBR1L, LNX2, LOX, LOXL4, LPA, LRG1, LRP1, LRP1B, LRP2, LRP8, LRPAP1, LSAMP, LTBP1, LTBP3, LTF, LUM, LYPD3, LYZ, MADCAM1, MAEA, MAG, MAML1, MAML2, MAML3, MARCHF4, MAS1, MASP1, MASP2, MATN1, MATN2, MATN3, MATN4, MBL2, MBTPS1, MC1R, MC2R, MC3R, MC4R, MC5R, MCFD2, MCHR1, MCHR2, MELTF, MEP1A, MEP1B, MFAP2, MFAP4, MFAP5, MFNG, MGST3, MIA, MLN, MLNR, MMP1, MMP10, MMP12, MMP13, MMP14, MMP15, MMP16, MMP17, MMP19, MMP2, MMP20, MMP24, MMP25, MMP26, MMP3, MMP7, MMP8, MMP9, MMRN1, MOG, MPHOSPH8, MPO, MSLN, MSN, MST1, MT-ND1, MTTP, MUC13, MUC16, MUC2, MUC7, MUSK, MYO18A, MYOC, NAXE, NCAM1, NCAM2, NCAN, NECAB3, NF1, NGF, NID1, NID2, NISCH, NLN, NOTCH1, NOTCH2, NOTCH3, NOTCH4, NPC2, NPFF, NPFFR1, NPFFR2, NPNT, NPY, NPY1R, NPY2R, NPY5R, NRDC, NRSN1, NT5E, NTS, NTSR2, NUMB, NUMBL, OLFM3, OLFM4, OPCML, OPTC, ORM1, OSGEP, OSM, P2RY2, P4HA2, P4HA3, P4HB, PARP14, PCDH18, PCDHA6, PCMT1, PCOLCE, PCSK1, PCSK1N, PCSK2, PCSK4, PCSK5, PCSK6, PCSK9, PDAP1, PDE1A, PDGFA, PDGFB, PDIA2, PDIA3, PDIA4, PDIK1L, PDILT, PDYN, PF4, PHKG1, PHKG2, PI3, PI4K2A, PI4KA, PIP, PKLR, PLA2G1B, PLA2G2A, PLA2R1, PLAA, PLAAT4, PLAT, PLAU, PLAUR, PLG, PLP1, PLTP, PLXDC1, PMCH, PODXL, PODXL2, POFUT1, POMC, PON1, PPY, PRAF2, PRB4, PRCP, PRELP, PREP, PRF1, PRIMA1, PRND, PRNP, PROC, PROCR, PROS1, PROZ, PRPF40B, PRSS1, PRSS2, PRSS3, PRTN3, PSAP, PTGFRN, PTX3, PYY, PZP, RANBP9, RAPSN, RBP3, RBP4, RECK, REG1A, REG3A, RELN, REN, RENBP, RFLNA, RNF128, RPE65, RPS21, RPSA, S100A7, SAA1, SAA2, SAA4, SCARB1, SCARF1, SCARF2, SCG3, SCG5, SCGB1A1, SCN3A, SCT, SDC1, SDC2, SEC61A1, SEC61A2, SEC61B, SEC62, SEC63, SECTM1, SELE, SELL, SELP, SELPLG, SEMG1, SEMG2, SERP1, SERPINA1, SERPINA10, SERPINA3, SERPINA4, SERPINA5, SERPINB1, SERPINB12, SERPINB13, SERPINB3, SERPINB4, SERPINB6, SERPINB8, SERPINC1, SERPIND1, SERPINE1, SERPINE2, SERPINF1, SERPINF2, SERPING1, SERPINI1, SFTPA1, SFTPA2, SFTPB, SFTPD, SHPRH, SIGLEC1, SIGLEC6, SIL1, SLC12A3, SLC1A1, SLC22A1, SLC2A1, SLPI, SNX17, SORCS1, SORCS3, SORT1, SPARC, SPC25, SPINK1, SPINK5, SPINT1, SPINT2, SPN, SPOCK1, SPOCK3, SPON1, SPP1, SRGN, SRPX2, ST13, ST14, ST8SIA2, ST8SIA3, ST8SIA4, SURF2, SV2A, TF, TFPI, TFPI2, TFR2, TFRC, TG, TGFB1, TGFBI, TGM1, TGM2, THBD, THBS1, THBS2, THBS3, THY1, TIMP1, TIMP2, TIMP3, TIMP4, TKT, TLL1, TLN1, TM2D1, TMEM132A, TMEM43, TMPRSS15, TMPRSS6, TNC, TNF, TNFAIP6, TNFRSF11B, TNFSF11, TNR, TNS2, TPST1, TPST2, TRAPPC4, TRHDE, TRPV5, TSPAN4, TST, TWSG1, UIMC1, UMOD, USH2A, VAC14, VCAM1, VCAN, VLDLR, VNN2, VPREB1, VPREB3, VSIG4, VTN, VWA1, VWF, WDR12, XCL1, XCL2, XCR1, YARS1, ZC3H7A, ZFTRAF1, ZP2, ZP3, ZP4, ZPBP
Column: pone.0078919.s003.xlsx-modules_union_2_datasets-Unnamed_24

Genes (14): ACACA, ACACB, AGL, KCNN4, NDUFA7, NHLRC1, PRKAA1, PRKAA2, PRKAB1, PRKAB2, PRKAG1, PRKAG2, PRKAG3, STARD9
Column: pone.0078919.s003.xlsx-modules_union_3_datasets-Unnamed_2; pone.0078919.s003.xlsx-modules_union_3_datasets-Unnamed_4; pone.0078919.s003.xlsx-modules_union_4_datasets-OMIM_Drug_targets_SNPs_Expression_data; pone.0078919.s003.xlsx-modules_union_4_datasets-Unnamed_2; pone.0078919.s003.xlsx-modules_union_4_datasets-Unnamed_8; and 1 more

Genes (82): APEH, APH1A, APH1B, ARHGEF9, ARL6IP1, ATG10, ATG12, ATG16L1, ATG3, ATG4A, ATG4B, ATG5, ATG7, BCL2L13, BLMH, CD177, CIB1, CNKSR3, DLL1, DLL4, DOCK3, DTX1, DTX3, FBLIM1, FBXW7, FDFT1, FERMT2, FLNB, GABARAP, GABARAPL2, GABRG1, GABRG3, GLRB, GPHN, ICAM5, IFI6, INPP5K, JAG1, JAG2, KBTBD7, KCNIP3, KCNIP4, LFNG, MAML1, MAML2, MAML3, MAP1LC3B, METTL2B, MFNG, MLX, MLXIP, MLXIPL, MPC1, MTCH1, MXD4, NBR1, NCSTN, NOTCH1, NOTCH2, NOTCH3, NOTCH4, PDZD2, PGAM1, PGS1, PKP4, PLK2, POFUT1, PSEN1, PSEN2, PSENEN, RBP3, RFLNA, SHPRH, SUMF2, TCP10L, TMED10, TMEM43, UBA5, ULK1, WDR12, WDR97, YME1L1
Column: pone.0078919.s003.xlsx-modules_union_3_datasets-Unnamed_6

Genes (793): AANAT, ABCC2, ABHD5, ABR, ACE, ACE2, ACLY, ACP6, ACY1, ADA, ADAP1, ADCY1, ADCY10, ADCY2, ADCY3, ADCY5, ADCY6, ADCY7, ADCYAP1, ADCYAP1R1, ADD1, ADD2, ADD3, ADM, ADORA1, ADORA2B, ADRA1A, ADRA1B, ADRA2A, ADRA2B, ADRA2C, ADRB2, ADRB3, AFAP1, AGAP2, AGRP, AGT, AGTR1, AGTR2, AGTRAP, AHCYL1, AKAP1, AKAP10, AKAP11, AKAP12, AKAP14, AKAP3, AKAP4, AKAP5, AKAP6, AKAP7, AKAP9, ALG10B, ALG2, ALOX12B, AMY1A, ANKS1B, ANXA1, ANXA11, ANXA7, AP3B1, AP3B2, AP3D1, AP3S1, AP3S2, ARCN1, ARF1, ARF3, ARF6, ARFGAP1, ARFGEF1, ARFGEF2, ARFIP1, ARFIP2, ARFRP1, ARHGAP24, ARHGEF1, ARHGEF11, ARHGEF12, ARHGEF18, ARR3, ARRB1, ARRB2, ASAP3, ASCL2, ASIP, ASPH, ATP1A1, ATP1B1, ATP1B2, ATP2B1, ATP6V0A2, ATP6V0C, ATRNL1, ATXN10, ATXN7L2, AVP, AVPR1A, AVPR1B, AVPR2, BANK1, BDKRB1, BDKRB2, C5AR1, CA8, CABP1, CABP2, CACNA1A, CACNA1B, CACNA1C, CACNA1H, CACNA1S, CACNB1, CACNB2, CACNB3, CADPS2, CALB1, CALCA, CALCR, CALCRL, CALD1, CALM1, CALM2, CALM3, CALY, CAMK1, CAMK2G, CAMKK2, CAPN2, CAPNS2, CASR, CCDC22, CCK, CCKAR, CCKBR, CD200, CD200R1, CD34, CEP162, CETN1, CFTR, CGA, CGB5, CHAT, CHORDC1, CHRM1, CHRM2, CHRM3, CHRNA7, CHST4, CHST9, CLCN3, CLIC6, CMA1, CNGA2, CNN1, CNP, CNR1, CNR2, COL25A1, COPA, COPB1, COPB2, COPE, COPG1, COPG2, COPZ1, COPZ2, CORT, CPAMD8, CPNE1, CPNE2, CPNE4, CRCP, CRH, CRHBP, CRHR1, CRHR2, CSNK1D, CSNK1G1, CSNK1G2, CSNK1G3, CXCL1, CXCL2, CXCL3, CXCL5, CXCL6, CXCR1, CXCR2, CYTH1, CYTH2, CYTH3, CYTIP, DCAF1, DLX3, DNAJB4, DNAJC14, DNAJC5, DNM3, DPH3, DRD1, DRD2, DRD3, DRD4, DRD5, ECE1, EDN1, EDN2, EDN3, EDNRA, EDNRB, EIF2B1, ENO2, ENPEP, ENTPD5, EPB41L1, EPB41L2, EXOC1, EXOC2, EXOC3, EXOC5, EXOC6B, EZR, FAT1, FBLIM1, FERMT2, FFAR1, FFAR2, FGF10, FGF13, FKBP1A, FKBP1B, FKBP2, FLG, FLNA, FLNB, FNDC5, FOXE1, FPR1, FRMD4B, FRYL, FSHB, FSHR, FSIP1, FSIP2, FXYD1, FXYD2, FXYD7, GABARAPL1, GABBR2, GABRA1, GABRA4, GABRB1, GABRB2, GABRB3, GABRG2, GABRR1, GABRR2, GAD2, GAP43, GAS2, GAST, GCG, GCGR, GCNT1, GDE1, GFPT1, GHRH, GHRHR, GHRL, GHSR, GJA1, GJA3, GJA5, GJB1, GJB2, GJB6, GLP1R, GLP2R, GLRX2, GNA11, GNA12, GNA13, GNA14, GNA15, GNAI1, GNAI2, GNAI3, GNAO1, GNAQ, GNAS, GNAT1, GNAZ, GNB1, GNB2, GNB3, GNB4, GNB5, GNG10, GNG11, GNG12, GNG13, GNG2, GNG3, GNG4, GNG5, GNG7, GNGT1, GNMT, GNRH1, GNRHR, GP1BB, GP9, GPM6A, GPR17, GPR26, GPR50, GPRASP2, GPSM2, GPSM3, GRIA1, GRIA2, GRIA3, GRIA4, GRIK1, GRIK3, GRIP2, GRK1, GRK2, GRK3, GRK4, GRK5, GRK6, GRM1, GRM2, GRM3, GRM4, GRM5, GRM6, GRM7, GRP, GRPR, GUCA1A, GUCA1B, GUCA2A, GUCA2B, GUCY2C, GUCY2D, GUCY2F, HABP4, HCRT, HCRTR1, HCRTR2, HLA-DRB3, HMGCR, HMGN1, HMGN2, HMGXB4, HNRNPA0, HOMER1, HOMER2, HOMER3, HPCA, HRC, HRH2, HRH4, HTR1A, HTR1B, HTR1D, HTR2A, HTR2B, HTR4, HTR6, HTR7, IAPP, IL17B, IL17RB, IL1RAPL1, IL25, IMPA1, INSIG1, INSIG2, IPCEF1, IQCB1, IRAG1, ITCH, ITPKA, ITPKB, ITPR1, ITPR2, ITPR3, ITPRIP, KCNE1, KCNE2, KCNE4, KCNH2, KCNJ1, KCNJ3, KCNJ5, KCNJ6, KCNJ9, KCNN2, KCNN4, KCNQ1, KCNQ2, KCNQ3, KCNQ4, KCNQ5, KDELR1, KEL, KLHL3, LHB, LHCGR, LMNA, LMNB1, LMNB2, LNX2, LPAR1, LPAR2, LPAR3, LRRC59, LST1, LTB4R, MAFA, MARCKS, MAS1, MC1R, MC2R, MC3R, MC4R, MC5R, MCHR2, MEP1A, MEP1B, MIP, MLN, MLNR, MME, MRFAP1L1, MRGPRX2, MRPL28, MRPL4, MT-CO3, MTNR1A, MTNR1B, MTUS1, MX1, MYCBP, MYCBPAP, MYF6, MYLK, MYO9B, NAGA, NARF, NBEA, NCS1, NDUFB10, NDUFS6, NDUFS7, NEUROD1, NF2, NGB, NHERF1, NHERF2, NHERF4, NIPSNAP1, NLN, NMT1, NOS1AP, NOS3, NOSIP, NOSTRIN, NPFF, NPFFR1, NPFFR2, NPPB, NPPC, NPR1, NPR2, NPR3, NPY, NPY1R, NPY2R, NPY5R, NR6A1, NRDC, NRGN, NTS, NTSR1, NTSR2, NUCB1, NUMA1, NUMB, OCLN, OGG1, OPN4, OPRD1, OPRK1, OPRL1, OPRM1, ORAI1, OSTM1, OXT, OXTR, P2RX1, P2RX2, P2RX3, P2RY1, P2RY12, PA2G4, PALM2AKAP2, PAM, PBRM1, PCNT, PCP4, PCSK1, PCSK1N, PCSK2, PCSK6, PDC, PDCD6, PDCL, PDE1A, PDE4B, PDE4D, PDE4DIP, PDE5A, PDE6H, PDIA6, PDLIM5, PDP2, PDX1, PDYN, PDZK1, PEF1, PGRMC1, PHKA1, PHKG1, PHKG2, PI4K2B, PICK1, PIK3CB, PITPNC1, PITPNM2, PLCB1, PLCB2, PLCB3, PLCD1, PLEKHA8, PLIN1, PLIN2, PLPP1, PLXNB2, PMCH, PNOC, PODXL, POLR3H, POMC, PON2, PPEF1, PPEF2, PPM1A, PPM1G, PPP1R14A, PPP1R9B, PPP2R3A, PPP5C, PPY, PRCP, PREP, PRICKLE1, PRKACA, PRKAR1A, PRKAR1B, PRKAR2A, PRKAR2B, PRKCA, PRKCB, PRKCD, PRKCE, PRKCG, PRKG1, PRKG2, PRKX, PRLH, PRLHR, PTAFR, PTGDR, PTGIR, PTGS1, PTH, PTH1R, PTH2, PTH2R, PTHLH, PTPRU, PTS, PYY, RAB32, RALA, RALB, RALBP1, RALGPS1, RAMP1, RAMP2, RAMP3, RASA2, RASD1, RASGRP3, RASSF9, RCOR2, RCVRN, RDH5, RDX, REPS1, RGL4, RGR, RGS10, RGS11, RGS12, RGS13, RGS14, RGS16, RGS17, RGS18, RGS19, RGS2, RGS20, RGS4, RGS5, RGS6, RGS7, RGS9, RGS9BP, RHO, RIC8A, RIC8B, RIPK4, RLBP1, RNASE6, ROPN1, ROPN1B, ROPN1L, RPL10, RPLP2, RPS19, RPS19BP1, RPS9, RRAD, RREB1, RSBN1, RYR1, RYR2, RYR3, S100A10, S1PR1, S1PR2, S1PR3, S1PR4, S1PR5, SACM1L, SAG, SCAP, SCARB2, SCG5, SCHIP1, SCN8A, SCT, SCTR, SCYL3, SDCBP, SEPTIN3, SERGEF, SGSM3, SI, SIGLEC10, SIGMAR1, SLC15A1, SLC15A2, SLC17A1, SLC1A1, SLC1A6, SLC22A11, SLC22A12, SLC22A3, SLC22A4, SLC22A5, SLC22A9, SLC25A11, SLC26A3, SLC26A6, SLC2A2, SLC30A3, SLC4A7, SLC4A8, SLC50A1, SLC6A3, SLC6A9, SLC9A3, SLC9A5, SLC9A6, SLCO1A2, SLCO1C1, SLCO3A1, SNCA, SNCB, SNX13, SOX4, SPA17, SPAG1, SPR, SRI, SRY, SST, SSTR1, SSTR2, SSTR3, SSTR4, SSTR5, ST3GAL2, STARD13, STMN1, STMN2, STOML3, SUN1, SUPV3L1, SYN2, SYN3, SYT6, TACC3, TAGLN, TAMALIN, TBC1D10A, TBXA2R, TCP1, TIAM1, TIMM22, TMED2, TMEM33, TMEM8B, TNS1, TOR1A, TOR1AIP1, TOR1AIP2, TOR1B, TRAK2, TRDN, TRH, TRHR, TRPC1, TRPC3, TRPC4, TRPC5, TRPC6, TRPC7, TRPM2, TRPM6, TRPM7, TRPV1, TRPV2, TRPV5, TRPV6, TSHB, TSHR, TSN, TSNAX, TSNAXIP1, TTC1, TUBA8, TUBGCP2, TUBGCP3, TXNDC17, TXNRD1, UBE2M, UBE2O, UCN, UCN3, UHMK1, URB2, VIP, VIPR1, VIPR2, VPS26B, VPS29, VPS35, WDR74, WTAP, XK, ZNF208, ZNF239, ZNF496, ZNF585B, ZNF709
Column: pone.0078919.s003.xlsx-modules_union_3_datasets-Unnamed_7

Paper: PMC3827084 (part 6 of 8)
